Paper: PMC10353998 (part 7 of 25)
Gene lists read by software from the paper's tables and supplementary files (Rummagene). Names were converted to human gene symbols, whatever the organism studied; row order is not kept.

Column: 41467_2023_39965_MOESM7_ESM.xlsx-WTvsP633Lcyt_RI-Unnamed_1
Caption: to RBM20-WT iPSC-CMs, we employed rMATS33. We observed fewer differential splicing events in P633L-nuc (23**4**)  Supplementary Data 4
Genes (2311): PHC1, MOGS, ARHGEF4, SLC35B1, ASAH1, TATDN1, TMEM222, CLTCL1, GAK, OTUD5, SNRNP25, DDX24, SSB, SAT2, SCNN1D, PLEKHG3, ARHGAP21, IL32, LZTR1, NEIL2, TNFAIP3, CDK20, BECN1, EPC1, CREBRF, EPS8L2, EIF6, WDR73, GDI2, FTH1, INVS, BTN3A2, CLCN2, L3MBTL2, PLXNB2, PLAT, AMDHD2, EPN2, RAD52, STAR, CCS, PPOX, ALOX15, LSR, ATP5PO, MRRF, TPR, CCDC9B, PNKP, UBE2Q1, TPCN1, LMLN, XAB2, SSBP4, SORD, PSMD2, SLAIN2, MAGED2, STING1, MTUS1, EXOSC10, RPL7A, SCYL1, CPT1B, UBXN6, MTCH1, SMTN, PRPF31, AP1G2, MKS1, APBB1, PPIA, PKD1, PSMC4, RANBP1, KMT5C, PRR19, TMEM80, RASGRP2, C1orf174, HARS1, TMEM138, CAPRIN2, ITGB1BP1, MCAM, RBM6, PSMA2, DPM2, RRP8, PRICKLE3, H2AZ1, ANXA2, NUDT22, DTX3, NPM1, CREBZF, THAP7, TRPT1, PPT1, TRIM16, PLXDC1, TSC1, SETDB1, YBX3, GET4, NELFCD, KLF4, GARS1, ITGA7, COL4A1, CAPG, SARM1, SPDYE5, TMEM205, HDAC3, DRG2, NT5C3B, SMPD4, PPFIA4, RPL18A, ABCA7, TRAPPC6B, RPS17, ZBTB17, MTG1, FAHD2B, NOP56, TIAL1, JAK1, ALDH4A1, UBXN4, USB1, ERICH1, LMF2, TRO, VPS52, CCNL2, OGT, RBM5, RTTN, C2CD2L, CCDC157, ANKRD13B, NKTR, FLOT1, SPAG7, CENATAC, TK2, NPEPL1, SREBF1, METTL22, NARS1, LGI4, C19orf33, NAT9, TNRC6A, HTRA2, GPT, TACO1, RBM41, AKNA, U2AF1L4, TEFM, PPP2CB, CAD, RPL11, PTTG1, THOC6, DNAJA3, SLX4, SEMA4B, SCAMP2, PAF1, KIF1A, ABHD14B, HSPG2, RHBDF2, TMEM141, CEP192, MCRS1, BLVRB, RPAP1, LEMD3, CLMN, ADAM33, MINK1, VCP, HNRNPH1, MSTO1, TROAP, TPM2, SUPT7L, GGNBP2, WDR19, TTC8, ANXA5, DGKZ, INO80E, NPHP1, ZDHHC13, MFN1, LIMD2, CNNM3, TMEM234, DDX17, SPMIP5, UNC119, NUP85, CNTROB, SUGP2, AKR1C1, CAMK1, LZTS3, ANKZF1, STK40, PITRM1, ITGA5, CDIPT, KAZN, AP5Z1, SALL3, MIB2, ASPSCR1, BIRC5, HOOK2, CMYA5, L3MBTL1, CACNB3, TMED9, PROSER3, PHIP, TOX4, IDH3B, PDXDC1, CASKIN2, CIZ1, ETHE1, ATP5F1D, P2RX4, PHB2, ZSWIM7, RNPC3, ATG13, SRRM2, TMEM116, SKIC2, ZNF154, MARCHF6, MANBA, CCDC180, PLPBP, EPHB6, DDX1, ADAMTS1, RAB15, STIL, YIF1A, RNASEH2A, FCSK, WAC, NPHP4, COPA, QKI, SIGMAR1, GRK2, KLHDC4, ABHD17A, RALGAPA1, CD74, DPH7, RNF126, RPL13A, BRAF, AP1G1, INF2, HAAO, PLSCR3, MARS1, PICK1, STARD9, POLR1C, EOGT, RGL4, DENND4B, MCRIP2, TRIM66, ACP2, HNRNPA1, SYTL1, DARS2, B9D1, ZBTB21, KRI1, TNNT2, RNF40, AXIN1, PORCN, NOP2, CLK4, IRF7, ATP13A2, NDRG4, VAMP1, SRA1, GBF1, LZTFL1, HSPA8, SDC3, TRAF3IP3, DERL2, UBXN11, PIH1D1, PEX1, DHRS1, DDX19A, DDX46, PTPN18, MMP11, CDCA3, KRIT1, NCAPG2, NUDT17, C1D, CRELD1, NISCH, SPECC1L, DNAJC11, KRT18, NPEPPS, LMNA, NELFE, RNF214, TMEM150A, CCNG1, MFN2, MITD1, NBEAL2, LARP1B, OBSCN, CDK5RAP3, FAHD2A, PPP1CA, RBM3, TPM4, PIN1, IPO4, CSNK1G2, CCKBR, PKD2, RWDD2B, PFKL, MAP2K7, WDR90, CSF3R, MST1, MAN2B1, MMS19, PLCB2, SF3B1, VPS13D, VPS28, STK11, CHKB, IL17RC, BAP1, EME2, DSN1, CHRNB1, IMP4, AARS1, HSP90B1, LARGE1, PER1, RBM33, CERT1, DCTN2, OSBPL7, SPAG4, CTPS1, GCA, FIBP, STAT5B, DBN1, HSF4, MBP, FXYD7, TAMM41, A2M, FAM50A, NAA10, TCF25, DCXR, SPATA7, EWSR1, ATG16L2, MICAL1, ATOSB, LUC7L, LRP8, KLHDC9, DMAP1, ITPRID2, KRT8, TMEM126B, SEC14L2, STAT6, CENPX, UPF1, ELOVL1, RPL14, CARS2, SREK1, ANXA6, ABHD16A, CHTOP, RELA, TSEN54, POLR3C, KDM5C, NDUFS3, CCDC14, BCKDK, ZNF232, ITSN1, RNF123, CALCOCO1, SAMD8, SMOX, SSC5D, ACTR1B, EXOSC2, DYNC1I2, GSTP1, SBF1, SFI1, MOV10, ATF3, PMM1, MAPK10, MYL7, GLG1, RAB24, ADAR, TKFC, MAMDC4, MFAP4, MYD88, PISD, CCT8, IKBKB, POMT1, B4GALT3, DHX57, NMRAL1, RAD9A, ENTREP1, CSNK1D, BRD9, LRRC57, HSPD1, TPPP3, COQ8B, ZNF10, PWWP3A, USP14, MMS22L, GIT1, LAMA1, PRR11, SEPTIN5, XPOT, NBPF9, SASS6, CIMAP3, IFT140, ITGA10, MIER1, CPLX1, KPNB1, TSPAN32, CD151, C21orf58, MACF1, B3GALNT1, GBA2, GORASP1, ACBD5, BTF3, ARHGEF16, MLX, GTF3C1, AAAS, MPPE1, NUP88, TNK1, FASTK, PTPRM, TIMM17B, KIF2A, CELF2, SMARCD3, FAM3A, MTX1, USP15, SLC37A4, OCEL1, SELENOS, ATG4D, TGOLN2, SLC39A9, COL25A1, HDAC10, FXYD1, SRSF2, BCL2L11, CREB3, POGZ, NICN1, PTPRN, MOG, NR2C1, EGFL8, ARSA, ELOB, NPC1, SUPT6H, WDR48, HPN, NUDT6, AP3D1, HNRNPC, ACVR2B, TSPAN4, ILF3, CHMP2A, MUS81, PCSK4, CCDC78, ATPAF2, TRABD, SERPING1, HADH, NUCB1, TP53, ARHGEF18, SYNM, SAFB, NCOR2, PTPRF, RAD54L2, HIP1R, TSC2, RND1, MPDZ, RHOT2, CAPN12, FAM76B, ARID5A, PLEKHH2, CCDC125, RREB1, PRMT2, PFKM, CHI3L1, SLC2A4RG, CYP51A1, TRIM45, CCDC57, FIG4, CEP170, TRIP6, USP2, PPIE, CAPN3, RPL8, KIF12, TSPYL2, NME3, PSMA1, KAT6B, TM4SF1, RGS1, NLRC5, UBA5, CLEC16A, NEK1, HNRNPLL, HAUS5, GNB3, TMEM191C, MLF2, CETN2, MYO15B, CD55, METTL4, MOK, EEF1A1, GSS, NRBP2, TRPM7, DPAGT1, BCS1L, CPLANE1, GIGYF1, EIF2B4, AHCY, ATXN2L, PCK2, KIF22, SLC7A6, TDRP, RENBP, TINAGL1, C1R, ZNF3, CBARP, INPPL1, PIGT, DENND5A, WDR81, MSH5, EIF4G2, ZWINT, MAT2B, KRT17, PSMC2, CPNE3, UNC45A, TMEM98, MAP3K7, IMPACT, YKT6, CCDC159, UBXN1, SLC27A1, COPG1, IFT88, GLYR1, CACNA2D2, REV1, ISCU, IGHMBP2, TLE2, COPS5, DCAF11, PSME2, MFAP2, HYPK, AACS, DENND6B, PPP2R2A, ABCB6, RIPK1, FDXR, CDK4, PTBP1, TMSB4X, FBXL22, TTC5, PPP2R2B, SCN1B, MARF1, MKNK2, EPHA1, LAS1L, NPAS2, GMPPB, TEDC2, TAF1C, ZBTB35, AKT2, HIRIP3, CALM3, BBS2, DOCK6, RPP30, EPB41L2, KIZ, TUBB6, MZF1, NBPF14, S100A13, SNX16, HSPB7, ADAM17, HECTD3, CARNS1, HNRNPA3, NEK9, MYL3, DDX23, EFEMP2, SLC22A5, NCAPH2, RELT, TRNAU1AP, RACK1, HDGF, CCDC90B, GSTK1, HNRNPU, DHRS12, FAM135A, PXDN, MYL6, GLA, SSR4, DDX55, ATG3, CFAP410, ABCG1, TRPV1, EYA1, ADAMTSL1, CRTC2, RPP21, IQCC, CDC37, PREX1, CTSF, CLUH, RPL19, SLC2A3, PTMA, KRTCAP2, CAST, BCO2, PRICKLE4, PRDM5, TNS2, CSRP1, RABEPK, RSL24D1, ZNF76, PSMD4, PPP1R12A, RPS2, TERF2, DLG4, NUDT5, PIP4P1, DLG3, MCRIP1, DEDD, BOC, NABP2, DGKA, LLGL2, ZZZ3, UQCRQ, EIF3E, CENPT, DPY19L3, FSTL3, PIDD1, BMI1, CCNK, USP11, BAG6, TTC31, NACA, NOSIP, LRRC41, KCNH2, AASS, PHF12, DPF1, INTS6, ACTR10, STX18, OST4, TCOF1, CSNK2A1, PRP4K, PPFIBP2, SRP54, RSKR, PLAGL1, HMGN1, ASCC2, RNPEPL1, CHD4, SMARCE1, MAEA, IRAK1, ACAD11, USP20, TMEM94, MECR, YDJC, CORO1A, PQBP1, UQCRC1, GGT1, SLC47A1, ARSJ, LTA4H, CCDC183, POLK, FURIN, RABGGTA, EIF3D, YJU2B, B4GALNT3, SNX32, FES, NBPF12, DRC4, ATXN7L2, GTF2H4, GUK1, NAALAD2, RHOC, ACP6, CCDC24, DAP3, YWHAB, TUBGCP4, CEP350, MIIP, PSMC3IP, PDHB, PHPT1, PTDSS2, WWP2, PRPF40B, NID2, NF1, DYNLL1, SLC75A1, COL1A2, MYL6B, DPH1, DDX5, CAPN10, PYCR1, CHCHD5, VPS51, PDLIM4, ARRDC1, NDUFB9, OBSL1, DYNC1H1, EXOC7, ZNF577, GSDMD, RGS12, TSLIG2, LSS, UROD, WHR1, BEST1, PSMA4, OLFML3, RFNG, SIRT7, COG4, LRCH4, THBS1, RBM39, DNM1, EMD, CDC40, PIGS, BAX, SH3BP2, RFC5, HLA-A, PPP5C, C1orf159, MRNIP, ATP13A1, SRSF7, MTHFR, GMPR2, SYNE1, DNMT1, ITGA2B, FZR1, NMT1, NKIRAS2, ETV1, NFKBID, ECSIT, BDH2, CDK2, NT5DC2, THOC5, SRP14, ADAMTS10, CERS4, HEMK1, PNPT1, SPG7, THADA, DVL2, CHD6, GLS2, DPP3, FLT4, INTS11, METTL5, SMARCA1, UCHL1, GPD2, RPS10, MAST2, GPS2, PNPLA7, BTBD3, KCNK7, SZT2, TTLL3, ALG9, ARID1A, MAP3K6, KLHDC2, MAU2, PPM1M, RPS24, IFT122, RPS3, DDX27, STRN4, SERAC1, ARPC3, POLM, ADCY3, NSUN5, ABCC10, PPP1R12C, EDC4, EIF3M, SOCS2, POR, ADCY6, OSGEPL1, HNRNPH3, DHPS, ZNF181, ZCCHC18, ZCRB1, PSMC5, MXRA8, ZDHHC5, HDAC1, RPL28, TSTD1, FMNL1, P4HA2, MRPL28, PSMD10, SFT2D1, REC8, GRIP2, CCNB2, ZNF446, RPL30, STARD3NL, PI4KA, GINS4, CTU2, CTC1, SRSF4, CYP3A5, CXXC1, MED8, NECAP1, PRIM1, ATP1A3, PAN2, ZDHHC4, MVD, IZUMO4, MKRN2, SUN1, ERCC2, CACTIN, CFB, RAD50, WDR45, CNPPD1, SEPTIN7, RPS15A, IRF9, FBXL8, DDX3X, CPNE2, EGLN2, SETD6, MAP3K12, ARHGAP32, BRF1, BRPF1, EIF5A, OCIAD2, DDX56, FTSJ1, PGAP1, TWF2, GON4L, PHAF1, FBXL6, ERCC3, REX1BD, TAF1D, TMEM191B, ATRIP, CTCF, DPP4, ZC3H14, HNRNPM, CLN3, ADA, NOC3L, CSTPP1, HSD11B1L, PPP2R5D, EFS, ACAD8, TBC1D20, STK16, DCTN1, GNAS, POLR2G, PRMT8, TPP1, EPS8L1, COG2, NDUFS2, ZNF276, P4HTM, RPS27, PRRC2A, AQP10, SPINT2, MAN2A2, NIP7, MICU2, GCDH, COL3A1, DUS4L-BCAP29, DDX47, PRKCSH, TAF15, RPL18, PTPN21, CLCN7, TCAIM, ADGRB2, SLC10A3, ACTR3, HSPE1, POLD1, CUL7, MAP3K1, ESPL1, C8orf33, GALT, PHF19, PCCB, SPTAN1, NEK5, SH3TC2, TIMM10B, AKT1, NOL11, VARS1, CARM1, TMEM33, TANC1, CTSL, PARP10, TBCE, SMARCC2, APEH, WDR55, TFPI, ADARB1, GCGR, ASL, SHPRH, RBMX, RAB34, RNF207, TRIM2, EED, SELENBP1, BLTP2, HMGN2, PSEN2, NEURL4, RGP1, DGCR8, ARAP3, ANO7, MFF, ENPP2, NT5C2, NUP54, PABPC1, MAPK8IP3, SLC33A2, EEPD1, RPLP0, TMUB2, GBA1, SNX17, ANXA4, CNKSR1, TNFRSF10B, HFE, ERLIN1, ARHGEF1, UBL5, ABHD11, COQ8A, RAD23A, SYTL3, FANCI, IL1B, AMD1, CLPP, HK1, DDX3Y, CNST, COMMD7, NT5C, CMTM4, TJP2, MMP23B, APC2, SHISA5, SLC25A39, NCKIPSD, NARF, PCYT1A, ABCA2, SHKBP1, KPNA2, ZNF266, SAMD4A, GATM, UAP1L1, C1orf35, ELP1, FADS3, ZNF208, RAPGEF3, ATP7B, PAQR6, ALDH16A1, STARD3, NOP53, RELB, COL7A1, CTNNB1, G3BP1, GUCY1A1, CHD8, AMZ2, PRR14, GET1, SLC33A1, THOC1, ZNG1A, NDUFA5, PDE4DIP, GABRG2, PREB, GBGT1, HADHA, PTPRZ1, GPATCH2L, EHMT1, DVL3, GTPBP2, SEMA3B, CAPN2, PITPNM1, ADHFE1, MYRF, VARS2, PMPCA, TCF7, UBE3A, CYBA, PTCD3, TRPC4, COX4I1, CKB, HAUS7, KLHL35, POLR2I, YARS1, ATR, CD9, FKBP2, PDPR, RRM2, DALRD3, METTL25B, NFE2L1, MAP1LC3A, ROBO3, NPRL2, TTC14, PLD3, MRPL23, NAGPA, RAB7A, METTL3, KDM2B, USP21, MLXIP, PSMB10, TFG, RPS7, RPL3, NSMF, STAT2, ALDH3A2, MPDU1, PLEKHG5, PSMD12, CATSPERG, ZFAND2B, HSD17B4, RUSC1, FNDC4, SUSD2, TNFRSF25, QRICH1, MED25, ARFRP1, TMTC4, MGAT4B, RPL12, FHIP2B, SRSF1, CELSR3, SLC25A11, CRKL, IFT22, B2M, ZMYM3, DZIP3, ZCCHC8, EML3, ABCD4, KIAA1671, FSCN2, AZIN2, KIFC2, PODXL, AKIP1, DNAH10, TMEM161A, ORMDL1, ARHGEF40, WDR24, SELENOP, P2RX6, APBB3, TNFAIP2, PTCH1, UBE2T, HDAC7, PPME1, ARL2, COMMD4, NOL8, DAPK1, MAP4K2, E2F4, SCRN2, EMG1, UBQLN1, PFDN5, SLC44A2, F11R, PLEKHJ1, COMTD1, GFAP, PNP, ZBED11, PRPF39, G3BP2, ZSWIM8, NSMAF, RIOK1, MRPS18A, B4GALNT4, NR1H2, ZNF317, HARS2, NDUFS7, MSL1, ARF5, ZNF385B, DNAJB1, ALKBH2, EFCAB7, ARF1, PRMT5, RETREG2, UCKL1, ACAD9, KDM5D, ARAP1, SRRM1, CUL9, KDM3B, ZKSCAN1, PRX, DNAJB12, DUS1L, ARHGDIA, TAF9B, PTK7, SEPTIN1, ARL16, ASIC3, RPS15, POLR2E, WDR11, SPAG5, MAPK7, SART1, BSDC1, MAGED1, DNASE1, PLOD3, RGL3, TTC12, UHMK1, MIF4GD, RAB26, INTS8, TMEM91, KTN1, KDM3A, CCDC136, METTL23, CAPZB, RPL4, PSRC1, NFKBIA, VWCE, DXO, ACTB, ABCF3, FANCA, DNAH11, PLSCR1, ANKRD28, JTB, MCOLN1, COP1, TTC23, OS9, ITFG2, HNRNPL, SPRYD3, IFT43, RPS27L, RPLP1, CREB3L4, ADSL, RPS28, SGSM2, SLC52A2, ARHGAP4, DDX41, ZFAND1, LONP1, RPL9, C6orf136, MTF2, PABIR3, FXYD5, MED17, CEP164, EEIG1, MYSM1, KDM6A, STX4, CNOT3, QARS1, LSM7, SLC6A9, IDH3A, PCBP2, HRAS, NUP62, SNRPA1, SEC14L1, EIF2B5, ARHGEF39, TDG, TBL3, IGF2R, FUS, SULF2, GSTZ1, CD46, TUBA1A, OSBPL2, GALK1, NRP2, TFAP4, FCGRT, TMEM214, WDR13, MPV17, SNX27, MTMR11, BTBD19, INPP5J, CC2D2A, SNAP23, DNAJC7, PLEKHA1, SLC66A1, NAA25, BCL3, NCAPD2, SLC26A6, PTGS2, ZFYVE19, NTRK1, ARHGAP35, TNS3, DNAJC2, SYVN1, CCNJL, CDCA7, UBE2D3, TRIP10, GGA3, MFSD8, RRAS, CTSK, HSPA9, ACADVL, AIFM1, RUVBL2, MCM9, AMT, TM7SF2, TPP2, TRIM28, CERS2, NSG1, DGCR2, C8orf58, ZNF593, EML2, SLC3A2, HYOU1, MEN1, NUDCD1, AAMP, TSEN2, OGFOD2, RNASEH2B, CCDC88A, HTT, ACY1, ALAD, RPS16, CTSC, HEXA, RASL10A, RIPOR1, DHX38, MDK, CEP120, TMEM218, PELP1, ZNF160, PINK1, SLC9A6, FAM241B, SMIM7, PRODH, ILK, GPAA1, CLU, ENO2, RSRC2, CLK3, N4BP2L2, CIRBP, CLK1, AQR, RNF220, CDCA5, PTGES2, RIOK3, CAPN1, KATNB1, STOML2, CPSF7, VDAC2, SSRP1, LEMD2, BAZ2A, FBXW5, WDR46, DDX51, MYO9B, ACHE, CDK11A, RAN, PIK3CA, KCNAB2, ZSCAN25, NDUFAF7, CCHCR1, COL1A1, CTSH, GBP1, TTC3, RANBP3, CHMP2B, STEAP2, CTSD, CHTF18, USP34, DDIT3, TMEM120A, FANK1, CSK, RPS6KB2, GRN, GDAP1, HGS, LRAT, PSMD8, NUMA1, MTMR2, HELZ2, SCARB2, ATP6AP1, STAT3, CYB5D1, EFNA1, ATG16L1, TMEM132A, CLPTM1L, JMJD7-PLA2G4B, BCAM, CELSR2, EIF3I, EIF4G1, TSPAN31, FXR1, DKC1, ULK3, H3-3B, CYP4V2, PTPRS, JAG1, HDLBP, MRPL20, RLIG1, CARD8, EFTUD2, FGG, FTSJ3, MRPS22, COQ10A, USE1, NUP160, CWC15, DNAJB2, ARL8A, XPO1, HNRNPA2B1, ALKBH6, ZFPL1, APTX, ZNF655, GPC1, DRC12, TBC1D25, ZMIZ2, CD22, CPNE1, GTPBP3, RCHY1, ELMO2, USP42, MBD6, CROCC, DDX39B, DYNC2H1, BHLHE40, ACTG1, MAP7D1, COLEC12, KLC2, ZMYM2, MRPL2, PLCD1, SIRT6, RPSA, MORF4L1, GRINA, RPS27A, TMEM147, CDK16, TRPM4, NABP1, CEP104, FLNA, SLC25A45, ATP6V0B, OXA1L, BICD2, STMN1, NEMF, NUP214, ZFP69B, FCHSD1, RPS9, SYNE2, CRACR2B, MED23, NUP35, DCAF15, NME4, PRKAG2, NLK, TRMT1, GDPD3, CELSR1, CCDC82, ZC3H18, MAD2L2, KAT8, CYB5A, FKRP, VWA7, RBBP7, PLK2, PNISR, CCAR2, RABL6, MATR3, COMMD3, ULK2, MAP2K2, NIT2, SYT8, CNKSR2, SETD4, FNBP1L, ARHGAP26, SHMT2, SHBG, RMC1, TCF3, RNF215, NDUFA11, ATAT1, NR2C2, TSLIG3C, NPHP3, SEPTIN4, ESYT1, MAT2A, SLC7A6OS, SGK1, TAB3, FGFR1, VPS16, SUOX, IFFO1, TMEM185A, MRPL55, COL6A3, NOMO1, CEP290, ZNF383, PILRB, HPS4, PCSK7, CBLB, PLXNB1, COPS3, KMT2D, KRABD2, PLPPR3, NDRG2, EXOSC9, PTP4A3, TRIM33, PSMC1, MTA1, RPL10A, WHRN, LRP1, FBF1, PIGO, RHPN1, LLGL1, GNPTG, ZNHIT6, SSX2IP, BRD2, TUBA1B, KLK5, SPACA6, PNPLA2, ESYT3, BCKDHA, ELMOD3, DUS3L, ACAA1, SPATA20, LRSAM1, ZYX, SETD5, MTHFD2, THOP1, NADSYN1, RNF213, LYPLA2, ZNF653, ATG9A, ZNF226, STRIP1, RPL13, COPB2, WDR83, ANK3, OPLAH, BMAL1, NXF1, SLC35A5, PIGQ, TYMP, SLC25A37, NSMCE1, IBTK, ZGPAT, KANK1, DISP1, RAVER1, RPGR, RPL37A, ADGRD1, SGTA, GARRE1, FMO5, TGFB1I1, MTHFD1, KCP, UBC, HMG20B, PCYT2, GTF2F1, LCOR, RPS18, CCN1, DMKN, AK2, CASP2, TOM1, BOLA3, PRC1, CPT1C, MTA2, ZNF598, TARDBP, ARHGAP27, ADAM9, P3H1, MLST8, ARL6IP4, PAXX, PPP2R3B, XPNPEP1, BIRC2, MYO18A, LIN37, TVP23C, LAMTOR5, CIT, GRSF1, TCF4, GFUS, PDIA2, IL11RA, CYB5R2, DDR1, HEXD, SRSF5, NECAP2, RMP64, ADD1, RPS6KB1, KHDC4, SEC31B, PTBP2, RAB3IP, TTC19, NAPRT, PHF1, MYBBP1A, ANKHD1-EIF4EBP3, FARSA, FBRSL1, WDR6, SEPTIN3, GSDMB, GALE, NONO, GGA2, GNL3, RPAIN, ITGA3, STRA6, PCDH18, CARS1, RRP12, UBR1, AEBP1, RPL31, SORBS3, POP5, HACL2, CYP2W1, NR1H3, NBPF26, CFAP119, ORC2, MRPL4, FZD6, CEP131, FAM219B, PPP1R35, ZFYVE26, MYH7B, CIAO1, TIMELESS, LARS1, LDLRAP1, MARK3, GOLGA2, SLC25A1, HSPH1, MARK2, NAGK, VPS26C, ZNF7, P3H3, EXOSC8, ACO2, TAF6, E4F1, NDUFA10, PCNX2, CTSA, PNPLA6, ANKRD11, KLHL21, PHGDH, TCEA2, RPS13, SETMAR, AUP1, RPS20, TMEM106A, DPEP1, GPS1, RINL, PDZD11, PPP1R16A, RNF44, HMBS, DRAP1, CANT1, PARN, KATNBL1, RNF10, HSF1, ABCB8, SPOCD1, TRPV6, TASOR2, PARP1, DENND4C, NFATC4, APEX1, RPS23, PML, STRADA, GPATCH4, RBM25, RPL17, NUCLEOLIN, ZNF692, PIAS3, SLC2A11, MOSPD3, MED13L, PKN1, SCARB1, HAX1, FSAF1, ADCK5, ARHGAP33, OTUB1, FAM133B, CD82, FLII, SPEG, PSMB4, TNS1, RSRP1, NUBP2, LAMB1, DDX39A, MYH11, VILL, WDR97, MCM3AP, IFT172, VIM, MAN2C1, PDCD6, AMBRA1, ENDOV, NGLY1, PSMD13, RASSF4, TMEM107, MRPS24, XRCC1, RCCD1, ISYNA1, METTL17, VMA12, PHKG2, ERBB3, ADM, ECM1, UBA52, ATG4B, TUBGCP6, DLG1, CUEDC1, RC3H2, DNAH1, DBNL, MED12, WDTC1, ALPK1, GABARAPL1, SF1, RABGGTB, HAGHL, HMGA1, RAB4B, ATAD3B, ZDHHC12, YIPF3, MRPL52, HCFC1R1, TBK1, GTF3C2, DEF8, GNB2, CDC23, ACAD10, ANKS3, DERL3, NOP16, USP16, CDK18, PRRT2, PPP2R1B, TCIRG1, MCF2L2, ASXL1, PHYHD1, DCAF13, PPIG, NFKB2, IRF3, LAMB2, SLC29A1, MAPK15, CDC42SE1, PRKAG1, AMHR2, RALGDS, SLC25A3, SDK1, TONSL, WBP1, DECR2, ACBD4, G6PC3, SLC2A1, CNBP, KDM5B, HCN3, TRAF4, SPSB3, WDR74, SLC35H1, KCNMA1, TOP3B, FDX2, TMEM259, GSAP, YBX2, POMZP3, RTF2, PLD2, AKAP8L, PGGHG, SIPA1L1, FLNB, EIF4A2, RAB37, SNRPE, GAPDH, SLC12A4, SIRT2, DHX37, UCK1, HERPUD2, C9orf72, GREP1, ICAM3, ZNF333, TMEM41B, BPTF, TIMM21, NOL3, PIK3C2B, STX16, SNX15, MAP3K14, GBP3, ECH1, ATP5MC1, GLYCTK, MAGOHB, TMX2, DPP7, NEDD4L, OAZ1, MICALL2, PHLDB1, ABHD14A-ACY1, ZMYM5, KNG1, CRYAB, ELAC2, JMJD8, RUFY1, CHCHD7, TRAPPC4, TRAPPC11, SLC20A1, TINF2, MUTYH, ALS2CL, IFRD2, ZNF711, CRIP2, PPM1F, LAMP1, NUDT8, TGFBI, EFCAB14, CEP95, GMPPA, TECR, INTS3, AKR1C2, MKRN1, NIT1, SMYD2, ASPG, FLAD1, CDCA2, STX10, PGAP2, DGAT1, GTF2H2, ARFGAP1, CDK13, NDUFV1, TEPSIN, ST3GAL1, RNF167, TMC6, GGH, ANKRD13D, EPSTI1, RHBDF1, SSR2, MAF1, CDIN1, USP5, IDE, CPSF1, ABL2, CDH8, COQ6, EEF1D, SLC5A6, CC2D1B, DPP9, BRMS1, FBL, RPS4X, RGS11, MEGF6, CUTA, PBXIP1, SKIC3, WRAP53, EHMT2, IFT27, TRIM22, RPL10, MACROH2A2, ARGLU1, PARP9, DNHD1, RGS4, KIF5C, UVSSA, MCM7, MROH1, PFAS, WDR12, DNAJC4, PPP4C, RBM8A, HEY1, CTDNEP1, ATRX, PPIL2, AGER, ANKRD54, TSPAN17, THUMPD1, TRIM41, PCBP4, MAPKBP1, EXOSC3, FBXO9, ITGB1, SKP2, PSME1, STXBP2, RNH1, REPS1, UGP2, IMPDH2, LPCAT4, PRKRA, TLN2, YIF1B, ANAPC5, EIF1, CHMP1A, PHB1, AKR1B1, C8G, ZC3H11A, SYMPK, IDI1, TPM1, LIG3, RAB11FIP1, BTN3A1, PLPP5, BRAT1, SCFD1, SSH3, SCRIB, FAF2, GTPBP4, NAA40, NPIPA1, DYRK1B, ILKAP, RMND5B, ARHGAP23, BUD23, RPL38, EIF3B, PABPC4, LYRM9, BBS1, SEC24C, NDUFB10, NECAB3, DOCK9, EIF3F, RGS2, PACS2, NEXN, FN1, SLC38A7, MSL3, DDB2, LIMS2, SGSM3, RANGRF, IGSF9, EFHC1, DYNC1LI1, LIME1, MOCS2, POLE3, EXOC3, TMEM208, TMEM175, MPP2, NSD1, USF2, OGG1, MOB2, TBC1D10A, AQP3, MBD1, ABTB1, DDX11, TJAP1, PLK3, DET1, CARD19, LRTOMT, LTC4S, SELENOM, CFAP20, SLC2A6, NGDN, KIAA1217, ING4, MBNL2, SIDT2, ZSCAN21, SF3A2, MTO1, NEU1, COL9A3, BTN3A3, VPS13B, EPCAM, ILF2, RBM45, PIGA, CYB5R1, HDAC6, SGCE, PDZD7, RBCK1, STUB1, HNRNPUL1, ITSN2, POMT2, RPS11, SUN2, CCDC28B, POLR3GL, EIF5, ERLIN2, CYTH2, ECI2, SMARCB1, EIF4A1, ZFC3H1, MPHOSPH8, RGL2, VPS37A, OXSM, ARHGAP45, PTPN6, QTRT1, ECHDC2, REST, CDK10, NNT, RASSF7, APAF1, CAMKK1, ATAD3A, EIF3G, RPS26, APBA3, MYO15A, TBCA, POLG, SAP30BP, SHFL, DHX8, PEAR1, FAN1, INTS6L
